Gene lists read by software from the paper's tables and supplementary files (Rummagene). Names were converted to human gene symbols, whatever the organism studied; row order is not kept.

Genes (15): ANGPTL2, CCL1, CEP55, CREB5, DDC, DEPDC1, GREM2, HOXA9, HOXB5, JPH1, KLHL40, NPTX1, RECK, SFRP1, TTN
Column: Data_Sheet_1.docx-0-mRNA
Caption: (31 lncRNAs, one miRNAs, and eight mRNAs) specific to BRCA aged ≥ 65 years (**Supplementary Tables 1–3**)  Click here for additional data file

Paper: PMC8097183
